Paper: PMC12665739
Gene lists read by software from the paper's tables and supplementary files (Rummagene). Names were converted to human gene symbols, whatever the organism studied; row order is not kept.

Column: fpubh-13-1710032.nxml-Table_2-Protein_name; fpubh-13-1710032.nxml-Table_5-Protein
Genes (6): HDAC3, HDAC2, HDAC6, HDAC1, DNMT1, SIRT1
